Source: Rummagene, which extracts columns of genes from supplementary tables. Genes are given as human symbols even where the study used another organism, and not in the table's order.

Genes (76): IL15RA CCDC144A HAS2 CLDN22 GATA2 TBC1D8B TRIM22 SSPN ACAN MTSS2 CFDP1 NYNRIN MCAM MT-ND6 TMEM182 ZNF592 ARHGEF35 FOXD4L4 TTN GBP4 MIPOL1 PARP2 RNF213 INSYN2A TACC2 DLK2 ST6GAL1 ITPR3 CLDN10 SLC37A2 RASEF IGFBP5 SLC27A1 ARHGAP25 SCNN1A CCBE1 EPPK1 NEXMIF NRG3 GDF15 NLRC5 TRPV6 CAMK1D OMD GFRA2 TMEM45A NUTM2B PLCL2 SPINK9 CNTNAP1 TRPA1 LSS KIF1A FOXD4L6 SLC9A4 CYSLTR1 SCUBE3 AMHR2 NUTM2E PAPPA2 RPS17 RINL MN1 STK33 NPNT ZNF704 VCAN IKZF4 CT45A2 SYT1 AKAP19 PCDH19 DMKN SHISA9 SEZ6L ANK1
Column: 13238_2019_612_MOESM2_ESM.xlsx-53_vs_Con-Unnamed_5
Caption: Supplementary material 2 (XLSX 211 kb)

Genes (1840): KDM6B PKNOX2 SH3D19 KIAA0753 ARNT2 SEC24D POLR1F LPP GPC6 NCAPG2 EML4 SLC7A6OS KYAT3 GOLGA2 ATP8B1 RABL2B GPR137C PFAS SLC29A2 P2RY14 ARHGEF7 SENP5 SBNO1 ARID1B MAF TMOD1 FBXO42 TMEM164 FAM53B DOCK7 TBL1X PBX1 ZFC3H1 CCDC144A CHD1 LONRF2 ZC3H11A LUC7L3 IGF1R APLN WNK1 TOP1 STRN HERC1 MED12 CELF1 LARP4B SLC9A7 ARHGAP42 CEP97 NFIB ZNF664 GNB4 HECA ACLY ACTMAP HIPK1 ZNF852 CCDC93 MYEF2 PCDH12 SERBP1 MMP16 CHN2 WBP11 NACC1 NCOA3 AGPAT4 TRIM62 NDEL1 MLLT1 KCNMB4 NBPF14 JCAD RUFY3 ADCY9 GNAS RO60 EPB41L2 PABIR3 DCTN5 PTGER4 PRKAR2A TMEM184B PREP PRRC2C PRKDC RIC3 GARRE1 ABHD17C ZC3H18 NUMA1 TET2 DIP2C C8orf34 FAM222B SPAG5 SLC3A1 TENM1 MKI67 ENTREP3 ACTN1 SETD1A RAB3D SNAI1 FCHSD2 PCBP1 PABPC1 FNBP1L CSNK2A2 CT45A6 DAAM2 ZNF703 ABL2 EPC2 PBDC1 ZKSCAN8 ZFP41 RPRD2 PREX2 SYT15 ABLIM1 TET1 SH3PXD2B SALL2 SCAF1 POM121 RERE PRDM6 ZNF331 ZFYVE26 NEB KIF3C UHRF1 STAU1 ZNF655 CEP164 TACC2 MDN1 MRTFA GYG2 CCSAP ZC3H7B SLC22A23 ARL10 NAV2 BRCC3 AP3D1 EXT1 PDE10A NRAS UBXN2B RBPJ ADD2 LRP4 LRRFIP1 PTAR1 MCAM PRRC2B ONECUT2 ARHGEF35 CA12 DDX6 ASTN2 EIF4H GPR50 LENG8 PPM1E MTRF1L PPFIA4 TASOR2 AKAP17A MAP2K3 MAP1B BAG5 STAT3 FGF5 ANGPT2 DNAH1 KIAA1549 CDK19 NRGN MYO6 KCNC1 PHYHIPL ALDH5A1 TUB WDR36 RESF1 ERVFRD-1 PCDH11X SHPRH GSPT1 PPP2R5E TPR TMEM255A HNRNPUL1 SF3A1 MNT JPH1 PHF14 LIMCH1 TIMP3 EPB41 SLIT2 RFX7 RBM33 RBM20 BAHCC1 KIRREL3 SPP2 GNAI3 SBF2 PHF21A TBC1D8B NTN4 TAX1BP1 PGAP2 CLCN5 SPATA2 CAPRIN1 TRIM52 YEATS2 U2SURP IWS1 SLC16A2 NOP9 LHX2 VPS13D DLG5 PDPK1 ATXN1 POLR2A PCDHGA1 MIDN FOXP1 PFKFB3 ATN1 SH3BP2 BAZ1A RBFOX2 CHM ZEB2 ENTPD1 MSL1 LRRC37A3 CLOCK FLRT2 HDAC4 VCAN MLEC FGD6 CELF2 ARPP19 NLN POU3F3 ADGRV1 INPP5D HSD17B4 ANKRD6 CLDN2 ZNF562 DDAH1 CABLES2 EIF5B IKZF4 MECP2 LARP1 CEP170 AKAP12 SERTAD2 NBPF15 LIMD1 AR PARP15 CUL4B MSH6 E2F3 PSD3 CIC TCF4 TOP2B SLC36A1 MGAT3 SOX9 YME1L1 FNIP2 AQR CIT KLF16 LRRC37A2 ARHGAP11B AUTS2 PRMT2IP DOP1A STARD8 PML FAN1 ECM2 PARP2 TATDN2 AMER1 CDK5RAP2 MYO1B SUGP2 SUV39H2 DUSP4 TAS2R5 PITPNM3 LZTS1 NXPE3 NFYA SNX27 ZNF805 CORO1C YAP1 MACIR C3orf52 ACTN4 KIF26B MMP15 PNMA1 SEMA4D SIM2 UBN1 USP7 TTYH3 GSE1 DOT1L ABI2 TRAM2 HIC1 BRD3 PLEC FAT1 TMEM45A VPS13A SMAD3 UBD GDF11 TXLNG CT45A1 GPATCH4 SRSF10 COMMD9 FSIP2 RPAP1 SLFNL1 TLN2 HNRNPR HIPK2 TMEM182 ZFP91 EPS15L1 DYNC2I1 PRKX ABCC5 FAM20A PRR11 BBS5 DDX46 HNRNPM CDC42BPA KDM3B HTT GNAL CNOT6 PEAK1 PAG1 PTPRJ FZD4 SFXN5 STK38 RCC2 FIGNL1 CLDN22 NCOA1 LCOR DNMT1 ARHGAP11A PXDN GPATCH8 IRS4 HCAR2 NBPF20 SKIDA1 TP53INP2 ZBTB7C SPIN1 POU3F2 CRTC3 BICD1 FBN2 MLLT3 STAG3 TRIM33 LYRM7 FOXK1 TRIM49 CHAF1A REV3L GPR82 ZFHX2 MDM4 HMGXB4 ZNF503 MST1 CPNE3 ARHGEF5 TSPAN18 ZNF280C YY1 MEGF8 NRG4 CENPF ASXL2 ATXN7L1 NFASC TTC6 MSI1 SPDYE2 SIK3 CXCR6 EID1 SZRD1 FOS NOP14 CNOT4 NACC2 HOXB3 CTBP2 AHNAK2 ECHDC2 RBM28 XPO7 KCND3 TRIM17 TANC1 KLF8 TIMM10B BCL11A MAP1A IK GLDN CPSF7 DPP9 MTSS2 FRAS1 RGL4 NHSL2 CCDC136 WIZ VTI1A FAM168B KPNB1 MAP4K4 SF1 FOXN3 SAFB2 EVI2B CFAP263 ADAT2 TSLIG3A VANGL2 RUNX1T1 SACK1H MYLK TTLL4 PRKACA GOSR1 GABBR2 PEG10 ANKRD17 CAST HUWE1 ICE1 TTL WWC2 SCIN ARID1A NEU3 SCD LGALS3 AGER ZNF780B HS6ST3 NCOA2 BMS1 CDK6 CCNT1 EYA3 PDZK1 ACACB GIT2 ARHGAP29 ARL5B CFAP126 PTPRE ZNF704 EDAR FCGBP NUP153 PPM1K HMGB3 NPTX1 MRPS6 HNRNPA3 HOXA3 FAM168A SNX30 CAMK4 ACAN SPATA46 WDPCP TAF9B TNRC6B LRFN3 HOXD11 FNDC3A TSPAN14 MOB3A CFAP54 KMT2A EYA1 PARVA SMAD6 ZNF407 TTN RNFT2 ALX4 CEP350 GATAD2B ZNF280B NFAT5 ANP32A MED13L ST8SIA2 IRS2 ZNF589 ZNF592 GCC2 TCF7L1 OAS3 SETBP1 ZNF75D ANKRD42 PITPNA NF1 ZNF235 NHSL1 SSH1 ZNF146 NRDC EPHB6 FMR1 ARID5B EP400 SLC35A4 USP24 TICAM1 SLC38A12 FZD1 ZNF264 NPEPPS COL27A1 BACH2 ZFYVE9 SALL1 FAM219A MSS51 SLC35C1 PPIP5K2 CDC42BPB SIPA1 XIAP GMPS UBQLN2 ZNF827 ACACA MCM4 PHF2 USP22 YLPM1 SUPT6H PRRC2A KHDRBS1 MMUT MN1 IL17RD PRRC1 SH3GLB1 SKIC3 CLIP1 PHF3 PURA UNC119B ARL17B SMC2 AFDN MAML3 CKAP5 NCAPD3 ANTXR1 DDX3X NEFM HELLS VHL PMEPA1 PTPN11 SMARCC2 AP3M2 SLC38A6 ANKRD61 KAT6A SNX14 EPPK1 TCF7 CD37 ZSCAN20 RAD21L1 KCNIP3 CECR2 WBP1L ZNF629 C1orf216 VPS13B SRC KSR2 UBTF NIPBL RBSN BCL2L11 COX20 TTF2 ARHGEF6 PHACTR4 GHRL GSK3B DDX21 HEG1 FOXO3 CAMSAP2 SLC6A8 ZBTB20 KCNC4 LGR5 PPFIBP1 SLC24A1 TCF20 ESPL1 EIF4EBP2 CSRNP2 BAZ2A PCDH11Y RGP1 ELK4 AHCYL1 FBXO3 ZC3H4 GNA11 ZDHHC14 STK33 TSPAN17 C1S CAMK1D DYRK2 INSYN2A CPEB4 TRIM25 TRAF3IP2 TLN1 MPRIP GOLGB1 LRFN1 AFAP1 TMEM8B BCL2L2 OTUD7B ATP9B FIGN ADGRB1 NPFF DSP PUM3 RASAL2 AHNAK PPIG TRIO FOXRED2 RBM12B ABHD2 ANKS6 UTRN GOLGA8A TRIM8 STON2 AGO1 OCRL PDLIM5 DDX42 NOC3L HMGA2 DDX27 SCUBE3 LRRC8B ASPN ZBTB16 CKAP2 COBL CAPZB TP53INP1 LSM14A NUTM2E PIK3CB ANKRD18A MSL2 SLC9A1 INO80D NCBP3 BEGAIN FOXP2 FBXL7 NPIPB3 NEBL TLE2 TMT1A SOWAHC PRRX1 KIAA1143 DNAH11 CSRNP3 UCK2 DDI2 LRATD2 STARD9 GOLGA3 GBX2 KALRN PAWR NUP214 AKT3 SOX11 PTPRF BLTP1 PDE4DIP NRG3 TRAK1 PHACTR1 DYNC1H1 RFFL SIX4 TCERG1 TMEM131 APOBEC2 MAP1S PPIP5K1 SDK2 ATAD3C LASP1 HK2 PDCD11 FRYL USB1 MED14 CCND2 ERCC6 GLYR1 PRSS48 MCC HCFC1 MTMR10 KIF5C EVL METTL21A CRMP1 ADNP CTDSP2 ZFP62 WWC1 NBPF11 KLHDC10 RIMKLB ZNF337 LAMA3 SRPK1 TRIB1 TNRC6C MTOR ZNF652 BMP8B CORO2B EPB41L5 YWHAG ZNF423 CHD4 MCM3AP SIPA1L3 YTHDC2 FNDC9 RNF213 IRGQ AGAP6 SEMA3G TM6SF1 RABEP1 ZNF251 TARDBP NAP1L1 DMXL1 ARCN1 PRPF8 HIVEP2 NAF1 MED16 SMCR8 ZNF862 ANKRD40 HELZ AFF4 PXN GJC1 CHST3 ARHGAP21 GNB1 DUSP18 ITPKB SLC23A2 EVI2A ZNF286A SHROOM2 TOP2A STRBP GNAQ ZNF580 ANKRD11 RNF39 SAMD5 MAB21L3 PAK4 DPYSL2 SF3B4 NFIX PRKAG1 AIFM1 OTUD3 SDC3 NUTM2G G3BP2 IGF2BP1 CDKL1 GDF7 KLHL29 NFIA SAPCD2 DIRAS1 TMCO4 ZNF532 PLCD4 NYNRIN TMED8 ZNF891 MAP3K4 HOXB9 GPRC5A RAB13 BUB1 ISM1 HSPA12A MDC1 TSPYL1 SVEP1 ESRP2 XRCC2 SKI SVIL FAT4 ZFHX3 NEFH GATA2 KMT5A ZNF236 NISCH LOXL4 SLC9A4 TRIM44 PLXNA1 XRRA1 STARD13 ESR2 POU4F1 MAST2 MLXIP PURB ARHGAP17 CCDC14 ZHX2 NAT10 DCP2 LMTK1 UBXN7 EYA4 BRD4 GNG12 PLD5 DOCK5 PPARGC1B MSN CTTN CCDC6 PRR12 KAZN PPP1R12B MAML1 EFNA5 ACVR2B CRYBG3 XPO6 POU2F1 SECISBP2 PARD3B COL28A1 AKAP13 LHFPL5 TBC1D2B ITSN1 SMG1 WASF3 MINAR1 CYSLTR1 BICD2 DDX17 SPIRE1 CAMKK2 TRPC5 SMARCA4 BBX GRIK3 PIP4K2A RRBP1 CMIP SH3BP4 NCOR1 IGF2BP2 SERTAD4 WDR26 CD200R1 NBPF12 MEGF11 ADGRL3 LPGAT1 MFHAS1 SLC27A1 BIRC6 ZNF621 NOX1 TBC1D3B ACIN1 STAT2 DYNC1I2 WNT3 NKTR DYNC1LI2 SRGAP2 ZMAT3 GNL2 OGA ALOX5 MARF1 SRGAP1 AGO4 CTCF PBX3 EIF2AK2 FER SLC37A2 COL10A1 RFLNB AGAP1 TRAF7 MT-CYB SACS MICALL1 TCOF1 SETD5 PDK3 ERC1 TADA2B TSC1 MSMP ADGRG2 PIK3R1 SPTLC2 KIF1A PPAT ZSCAN30 FNBP1 FILIP1L SSH2 SRRM2 KPNA6 RASGRF2 PARM1 TLE3 PRICKLE2 VPS26A UNC5C NIN ILRUN B3GALT2 IKZF3 TRIM66 SSBP2 BRD10 VPS13C TSSK1B FAM120C SUFU CHD3 ADNP2 CNTNAP2 ADAR ATP11A GALNT16 DNM1L SPATA31H1 AKAP11 AP2B1 PCDH19 MADD PIANP DUSP16 CEP295 TERT NUTM2A EEPD1 ZNF24 FAM184B BCORL1 BCLAF1 CCDC57 YWHAZ MAPT SAFB TMEM140 DHX9 EXPH5 ZRANB2 CNN2 AMOT WASF2 KIRREL1 BRCA1 NBEAL2 ANKRD50 EP300 KREMEN1 C18orf54 FEM1B CYFIP2 PROSER3 RAP1GAP2 RAB6C MYH11 KLF12 PRAG1 ZMIZ1 MBTPS2 SYNE2 NASP ANK1 FSCN1 LIX1L MRE11 FOXC1 TNPO2 SORT1 PCNT DDX10 AIF1L KIF3A SIK2 RAD54L SEC16A DAB2IP ZBED4 STX16 NTN1 NCAM1 UBE2H ZNF132 ZNF518B NUP155 IQSEC1 TCAF1 SMARCC1 BRPF3 ZNF98 BAZ1B RIMOC1 PDE8B RASEF CCP110 ETV3 SIRAL2 LPCAT1 ACADSB MAP4 RAB5B ZNF385A PLXNA4 SPTBN1 PPM1L CTNND1 GARIN6 LRRC37A NHLRC2 TJP1 PRH2 ADCY1 LARS1 CPSF1 ARL17A CEP250 CSK MICAL1 MYH10 CNOT6L SMURF1 SHROOM3 PPP2R2C FUBP1 NUCLEOLIN NOTCH3 BMAL2 STK35 ALX3 BEND3 SOCS7 EPB41L1 BLTP3A XPO4 EGR1 SIN3B HOMER2 ZXDC SAMD4B AGFG1 FKRP XYLT1 DZIP1L ARFGEF3 KLC2 ACBD3 RAPH1 KIAA1671 PLCE1 HIP1 OSBP2 CHD8 RXRA USP17L2 PANK3 ALMS1 ZBTB4 SLFN13 DOCK4 UBAP2L MYO10 MIPOL1 DPYSL5 C2CD3 NLGN2 SPECC1L TBC1D9 IRS1 WDTC1 ZNF736 FMN2 POTEM RNF26 BRWD3 SULF1 SCAF8 OPN3 SALL3 KLF7 OXSR1 FBXW2 FAT3 RAVER1 PTGFRN MAPK1 ASXL1 EPHB1 HNRNPU ABCF1 CPSF2 ZNF142 PRR14L WIPF2 CLMN AMOTL1 RBBP9 PCDH17 MAU2 EN2 SMC6 ARHGDIA NUFIP2 FOXM1 ZFAND3 ZNF70 PALM2AKAP2 RAPGEF1 SIMC1 ADGRB2 ZNF711 B3GNT9 KDM7A NRXN3 FGD1 MYO5A YTHDC1 HELB MT-ND6 RNF38 KATNIP HRH2 ATXN2L PAK2 APOBEC3C EFNB2 SAXO6 DICER1 FAM171A1 NSD1 THOC2 JAG2 SLC4A9 N4BP1 UCP2 ZSWIM4 KIF1B CHD6 SPC25 RCOR1 DCAF16 CALD1 OPHN1 GSG1 NID1 ZNF326 TEX261 HAS2 CCSER1 RNF43 ARHGAP35 TMEM131L SPATA31F1 TSTD2 UBE2O STK4 TOR1AIP2 NUP50 HDAC2 RFTN1 HMCN1 SH3PXD2A TEAD1 WDFY3 ZMYM3 TBC1D14 USF3 HNRNPD PLS3 EIF4E RFC1 SIN3A PARP8 RALGAPB SPINK9 MAP3K6 SASH3 CEMIP GARNL3 FN1 ELOVL6 UTP23 PCBP3 NOL9 PIK3R3 MTAP ZNG1F SMAD9 LRRTM2 DPYSL3 ABL1 TRIM9 RALGAPA2 NRDE2 QSER1 STX17 KIAA0232 PALS1 SETD7 ZNF800 ZNF35 BCL7A DAAM1 GFRA1 RRP15 ANKRD36 MYH9 URB2 LYRM2 GIGYF2 NRCAM CALM3 CASC3 UBN2 PSMD12 TNRC18 USP17L5 FOXP4 ACSS1 PPP4R3A SPDL1 MKLN1 RAB11B SPRED2 QRICH2 C4orf36 DHX36 CCNI ZNF451 CEP63 MIA3 SH3RF3 TRIB2 B4GALT5 WDR27 ABCC9 DLC1 SYT2 CYB5D1 FLRT1 RBM26 FHOD3 TSHZ1 ZHX3 SELENON CLTC GATAD2A MTF1 ZNF618 GNA13 RDX TANC2 FAM114A1 NEDD4 FASN ERC2 NSUN6 RAD21 AMDHD1 FLI1 USP13 TPM4 CBFA2T2 BCOR HERC2 RTF1 MBNL3 DENND11 GBF1 JARID2 AKAP9 NAA25 PSMD1 FAR1 KMT2C RNF157 USP36 EVC CTDNEP1 GPHN FAM20B SLK ASTN1 NDST1 PTPN1 WASF1 DRAM1 RBPMS TRIP12 JAK1 PCLO ILF3 COBLL1 ARID3A ZNF521 WAPL AFF1 CCBE1 SATL1 SECISBP2L FLNC SLIT3 OTUD4 SHISA9 CDK12 ZNF318 VPS53 KBTBD8 CNTRL INPP4A PI15 FXR1 POM121C GOLIM4 ZC3H11D PAICS ARHGEF11 PDP2 GOLM1 HECTD4 SUPT16H ARID3B FBXL14 TRERF1 CCND1 DIDO1 CCDC88A RC3H1 ZNF37A ZNF417 GDNF MARK2 KIAA1217 ZNF605 ALAD ZNF460 UBE2K NT5DC3 ERICH1 TRMT9B ZZEF1 KLF9 FBXL20 BCCIP MTCL1 TIMP2 HSBP1L1 RBM15B SLC25A37 ZKSCAN2 BACE1 AFF3 AGAP4 ZBED3 SPATA13 TTC28 RPTOR GPR52 LHX4 NSD3 CCDC86 DRC4 FSTL1 BCR NOSTRIN CSNK2A1 ARIH1 METAP2 FYCO1 DAPK1 PAX2 SPRING1 RTL6 PRKCH DYNLL2 SHISAL1 AP5S1 NUTM2D DHFR NAA15 NCAPH ZSCAN23 DZIP1 AP1G1 FUS SLC5A9 CBX6 CKAP4 RLIM EDA2R PODXL KAT6B WWTR1 IPO8 GNA12 GNGT1 FARP2 SESN3 CUX1 JRKL CHDH PPP3CA PTBP3 HNRNPA2B1 POLD3 CLDN10 TBC1D10B HAPSTR1 ZBTB18 TFCP2 MICAL2 H2AZ2 HIC2 CALR3 ANKRD10 WNK2 ST6GAL1 NOLC1 CMTM4 LGALS8 EIF4G1 DMXL2 LHFPL2 SLC7A6 SCRN3 PLCL2 SYT1 MEF2D NEXMIF TDG MYSM1 NUB1 KLF2 CT45A2 MTMR3 RNF169 SPEN SOX4 PHLPP1 TXLNA USP34 MLH1 MTR ZC3H13 KHSRP PLXNA3 ITPR2 PCDH9 NDRG1 ST6GALNAC2 BASP1 SMAP1 RGMA ZXDB TP53BP1 SYNRG BAZ2B PNN ATM LUZP1 CABIN1 RDH16 TCF3 RIN3 XRCC5 SLC6A16 TAF3 BCAR1 RNF150 OSBPL3 FBXL16 TRPS1 PBRM1 FAXDC2 H6PD CAPN15 TNRC6A SH2B3 POLR1A KCTD12 MYRF ZNF516 ENAH POP1 POLR1E ASPM EPB41L4A SMG6 CAPN2 PDPR SIPA1L2 PRSS12 PPM1A MYCBP2 C6orf62 SOX6 PABIR2 ENC1 ST3GAL1 PHF8 IQCE CYTH1 POMK SUSD6 KLHL42 INTS1 NF2 CCDC97 SHTN1 SRPK2 USP31 C9 GPR153 SRCAP ARHGAP31 MYO1D SETD1B TGFBRAP1 CYLD LSS SON ULK2 LRP1 NRP2 CLEC16A IPO5 SP1 SMARCA1 LRATD1 PRKCA CDC5L THSD4 PAPPA CAD DCAF7 DLG3 KLF13 CFDP1 RNF217 IGFBP5 BSN TSC22D2 SOX12 GPRIN3 PRC1 RAB8B TUBB4A KDM2A GLI3 NSD2 TBL1XR1 ZNF714 PTCH1 GFOD1 HDLBP DGKH RAPGEF2 EIF4G3 ZFHX4 CNOT3 WNT2B BEND7 PARP1 CHD7 SGSM2 IL1R1 PCM1 ASIC1 RAI1 RBMS1 APAF1 GDAP1 REPS2 ADAM22 IFT54 VASH1 MLANA TRPA1 SRSF11 SPDYE6 CIDEB ARGLU1 ATG2B HBS1L CDV3 HEATR1 HK1 BCL9L MTMR1 RAB11FIP1 ANGPTL7 TGOLN2 PREPL MAPK1IP1L TMTC1 SF3B2 NBPF9 EBF2 KLHL18 KIF14 FAM120B PLEKHA8 NUCKS1 B3GAT2 ZNF106 LYST KAT2B OMG BCL9 ARHGEF12 TBC1D4 TSPYL4 LMTK2 RASSF3 TPMT ABCC1 RTL8A EPN2 DST OBSCN MAML2 PHACTR2 SH3RF1 CDC42EP4 MEX3A CNTNAP1 KCNV2 PRTG CBX5 DENND2B TRIM56 RASSF5 UGT8 OTULIN ANP32E ZDHHC7 TMOD2 HIVEP1 RUBCN USP9X ZNF33A CYTH3 CBL IPO9 CELSR2 CREB3L2 C1orf21 DENND5B PDE4D PIP4K2B KIAA1549L C1orf198 FOXD4L1 POGZ TAB3 SLC41A1 MED1 PTPN14 ZNF275 RAI14 GEN1 PATL1 PRKD2 BRD7 UBFD1 KIF3B SFPQ SYNC SEMA6A SNTB2 ZNF587 ZNF445 MACF1 ZFYVE16 BSCL2 MTCL2 CEP170B CCDC85C RPS6KA3 SRRM1 ABR ARHGEF2 HOXC8 KCTD6 CDR2L RALBP1 ANKH VGLL3 RNMT NHSL3 NAV1 KSR1 TRIM22 DCP1A KRAS ZNF706 LRRC4 ADGRL1 PPM1F SLIT1 CREBBP MIDEAS DOCK9 TFPI GNL3L PPRC1 ZBTB8B ANKRD28 TAOK1 GREB1L DDX1 TNS1 MMP2 MRPS25 MEIS1 ARID2 PLAGL2 SYNE1 DIP2B CLIP3 KIAA1958 ATXN1L RASA1 FARP1 MTURN SCRN1 SMC1A EXO1 PPFIA1 NUTM2B CRACR2A HIF1AN ANKS1A STS
Column: 13238_2019_612_MOESM2_ESM.xlsx-53r_vs_Con-Unnamed_5
Caption: Supplementary material 2 (XLSX 211 kb)

Paper: PMC6711880
